Source: Rummagene, which extracts columns of genes from supplementary tables. Genes are given as human symbols even where the study used another organism, and not in the table's order.

Genes (295): SKP2 E2F3 CLDN1 CTSK TNFAIP6 MYOC CHI3L1 MAD2L1 FUT9 SULT1B1 UBE2T CHIA DEPDC1B C6orf58 EDNRA SLC9A2 FCER1G LRRC31 TPD52L1 KIT LAPTM5 CCNB1 CWH43 DTL DPT PLA2G7 ETNPPL FAM91A1 ESM1 LEF1 MYRIP COL6A3 GKN2 FAM13A PPP2R3A RORC TENT5A ADH7 ODAM ATP13A4 GNMT COBLL1 COL5A2 RARRES1 ALKAL2 GASK1B RAP1GAP STX19 BTG2 ELOVL5 SST VSNL1 SSB EPCAM SPC25 PM20D1 CTNNB1 COL12A1 RASSF6 MRAP2 SORBS2 ATP1B3 CCL28 GREM2 NT5DC2 TUBB FAM107A PLA2G2A LYPD6B ARHGEF37 DGKD OSMR CDC20 SH3BGRL2 ELAPOR1 SLC26A9 TMEM161B GPAT3 PROM2 ANXA10 FMOD P3H2 CCNA2 AMPD1 JCHAIN GUCY1A1 DNER LMNB1 F13A1 SPTSSB MUCL3 RAI14 SMC4 TMEM171 FAM3D MFAP2 OLFML2B KLF15 ATP8A1 ADH1A CXCL10 GLUL PRKACB STX12 MECOM FN1 LTF RPRM COL3A1 MCUB CXCL5 APOBEC2 MUC1 HMMR F2R SLC22A23 GC PRDM16 GSTA1 IGFBP2 DEPDC1 CXCL14 RCAN2 REG1A CLDN18 CKMT2 FCGR2A HPGD CAPN9 COL10A1 NR3C2 NECTIN3 IGFBP7 F2RL2 RUVBL1 S100A10 CXCL11 SPARC PIGR HADH ANGPTL3 NNT CCKAR HYAL1 CCL20 SMIM14 GCNT2 CYFIP2 P2RY14 COL11A1 SLC25A4 EXO1 CTPS1 ARHGAP24 STIL ADH1B BUB1 TFCP2L1 NOSTRIN RBM47 PTGS2 PGM2 RBP2 RPF2 KCNJ13 FMO5 SLC9A1 C2 ABCC5 CHN1 LBR ADTRP SELENBP1 CXCL8 PTTG1 FAP ALCAM MLPH C1orf116 TENT5C KLHL23 BMP6 HHIP ECI2 TRIP13 MYB ESRRG GHRL ECT2 SELENOP KIF2A RRM2 PAICS ETFDH AGT ARL14 S100P PTGER3 GSTA4 CEP85L ARHGEF28 PKIB REG3A NEK2 ZNF385B HMGCS2 GPX3 IL1R2 ERO1B CENPK VILL CYP4X1 PGC MZB1 CPB1 MYO1B PER3 SH3RF2 CAMK2N1 CPA3 EPB41L4A POPDC1 GPX8 CSTA KIF15 LIPH CENPF SFRP2 REG4 OXCT1 ELL2 FGG SERPINI1 ECRG4 PDGFRB TSPAN1 IRX2 SERPINE2 IFI6 NUF2 MUC13 CDCA7 KIF14 ITGA2 SLC60A1 FGA CPE SLC19A3 CD55 THBS4 MAL ENO1 CAPN13 KIF2C LAMC2 IQGAP2 GUCA2B SPINK1 ADRB2 PRRX1 DDX60 GKN1 GPR155 CXCL9 TCEA3 ANTXR1 LOX SUCLG2 ENPP5 SPP1 SLC4A4 VIL1 LAMA2 CLCA1 ACADL TTK STMN1 PLAC8 NR0B2 CYSTM1 SULT1C2 HTR1E TGFBI LIFR HEATR1 CYB5R1 POPDC3 PI16 GHR VCAN SYTL1 ASPM UPK1B AADAC CD14
Column: 12885_2021_8358_MOESM1_ESM.docx-0-Gene_Symbol
Caption: A total of 366 samples were included in the present study: **1**  Additional file 1 Table S1. All 295 commonly DEGs were detected from seven profile datasets, including 178 down-regulated genes and 117 up-regulated genes in the GC tissues compared to normal gastric tissues. Table S2. Significant models were obtained from the PPI network based on the MCODE analysis in Cytoscape. Table S3. The determined selected genes by using the cytoHubba plugin such as degree, betweenness centrality, and closeness. Table S4. The determined selected genes of Venn diagram. Table S5. The gene-TF regulatory network was constructed including 129 interaction pairs among 7 genes and 102 TFs

Genes (73): IGFBP7 EDNRA VCAN DEPDC1B F2R CCNA2 KIF15 CXCL8 DTL CDCA7 ASPM CXCL10 FMOD HADH CCL28 ADH1A HMGCS2 RRM2 PDGFRB NUF2 BUB1 COL11A1 SST SMC4 COL3A1 SLC26A9 FGG CCNB1 DEPDC1 P3H2 ITGA2 ETFDH CDC20 KIF2C ACADL ECT2 TRIP13 P2RY14 KIF14 FGA ADH1B STIL LAMA2 CENPK CENPF SPP1 PTGS2 HMMR CXCL5 FN1 MAD2L1 PTGER3 COL10A1 COL6A3 CXCL9 GSTA1 SPARC SPC25 CXCL11 NEK2 ECI2 COL5A2 CCL20 EXO1 TTK GSTA4 SLC9A2 F2RL2 UBE2T AGT OXCT1 PTTG1 SLC4A4
Column: 12885_2021_8358_MOESM1_ESM.docx-1-gene_1

Genes (242): ADH7 FCGR2A COL10A1 FGG SLC9A2 SLC9A1 HHIP MYRIP ANTXR1 MYO1B SPARC MUC1 ENO1 CTPS1 RASSF6 CDCA7 ADH1B REG1A PRRX1 BTG2 SLC22A23 PLAC8 NEK2 HEATR1 PRKACB ANXA10 KCNJ13 ARHGEF37 E2F3 TUBB PRDM16 TMEM171 HMGCS2 RAI14 CHI3L1 SYTL1 STMN1 ZNF385B THBS4 SERPINI1 LBR CTSK NECTIN3 F13A1 SMC4 DNER GC KLF15 SST GKN1 FGA NR3C2 SPC25 ATP13A4 ODAM POPDC3 LOX CDC20 ETFDH GPX8 VSNL1 KIF2C CLDN1 VCAN KIT HPGD SUCLG2 MUC13 SFRP2 PLA2G7 SELENBP1 CD14 CPB1 P3H2 TGFBI NNT ARHGAP24 FAM3D PM20D1 REG3A EDNRA PLA2G2A CCNB1 CXCL5 CPA3 HMMR MZB1 F2RL2 SLC60A1 C2 RARRES1 GCNT2 GREM2 GLUL PAICS GUCA2B TRIP13 FCER1G CPE CCL20 ENPP5 STX12 FAM13A CKMT2 LYPD6B RBP2 HADH DGKD PTGS2 IGFBP2 EPCAM STX19 PGM2 GSTA4 CLDN18 FAP NT5DC2 IQGAP2 CXCL10 SPINK1 GSTA1 CTNNB1 KIF14 ALCAM RORC SPP1 SKP2 CLCA1 OLFML2B RUVBL1 RPRM SLC25A4 S100A10 GKN2 TNFAIP6 PGC F2R PDGFRB HYAL1 SSB P2RY14 PI16 SULT1C2 RPF2 GPX3 ANGPTL3 LAMA2 PTGER3 COL11A1 KIF15 STIL CXCL8 ARHGEF28 ATP1B3 LTF KIF2A DEPDC1 RCAN2 ADTRP CYSTM1 DPT IL1R2 KLHL23 MYB SLC26A9 SH3RF2 COL6A3 EXO1 SELENOP BMP6 TTK GUCY1A1 IGFBP7 FUT9 LAPTM5 GHR BUB1 LEF1 REG4 CXCL14 PER3 CD55 ECT2 CXCL9 CENPF CENPK AGT IFI6 LAMC2 HTR1E DDX60 SERPINE2 CCKAR CAPN9 RRM2 JCHAIN LMNB1 ADH1A ASPM PKIB CYFIP2 UBE2T COL5A2 COL3A1 NR0B2 DEPDC1B CCL28 FAM107A FN1 PTTG1 MECOM CCNA2 DTL ERO1B ETNPPL RAP1GAP VIL1 CXCL11 TFCP2L1 MAD2L1 ECI2 ELOVL5 MFAP2 ADRB2 PIGR ARL14 FMOD GHRL SMIM14 ITGA2 MYOC ESRRG ACADL PPP2R3A ATP8A1 SLC4A4 NUF2 OXCT1 COBLL1 COL12A1 LIFR POPDC1
Column: 12885_2021_8358_MOESM1_ESM.docx-2-genes_name

Genes (36): EXO1 PTGS2 ETFDH HMMR PTTG1 PAICS ASPM TTK CCNA2 CCNB1 CENPF SKP2 NUF2 FCGR2A ECT2 VCAN ATP1B3 FN1 ECI2 KIF2C SPP1 MAD2L1 F2R AGT TNFAIP6 BUB1 CXCL8 CDC20 CXCL10 KIF15 NEK2 CTNNB1 PRKACB SLC9A1 RRM2 LOX
Column: 12885_2021_8358_MOESM1_ESM.docx-3-elements

Genes (6): CCNA2 CCNB1 FN1 MAD2L1 SPP1 HMMR
Column: 12885_2021_8358_MOESM1_ESM.docx-4-genes

Genes (102): MLX CEBPG CREB1 RERE PPARG GABPA MBD1 ARID4B NR2F6 KLF11 NR2C2 TEAD1 GTF2E2 MAX MEF2D ID3 TFDP1 SP2 SMARCA4 RFXANK SMAD4 GATAD1 SMAD5 ZNF580 PBX2 ZNF121 ZBTB26 DDX20 NFRKB ZNF71 ZBTB11 BCL6 FOXJ2 NFIL3 PRDM1 HHEX WT1 REST POLR2A TEAD3 ELF3 DMAP1 ADNP DRAP1 ZHX2 ZNF644 CHD1 TAF7 NFYC PHF8 GATA4 HBP1 RFX1 E2F4 NCOR1 BATF ZNF382 TBX21 ZNF2 KDM5B CEBPA ELF1 ZNF589 ZNF197 SAP30 NFE2 RXRB ZNF384 ATF2 KLF9 ETV4 SSRP1 TFAP4 HMBOX1 SP1 ZBTB40 KDM5A ZNF335 GATAD2A ZNF324 SOX13 GATA2 ZFP2 INSM2 MLLT1 ATF1 SIRT6 FOSL1 IKZF1 KLF16 TRIM22 ZNF263 RARA TGIF2 ATF4 IRF1 POLR2H HMG20B ZFX FOXA3 ZNF175 JUNB
Column: 12885_2021_8358_MOESM1_ESM.docx-4-Transcriptional_factors

Genes (8): GAPDH CCNA2 FN1 CXCL8 HMMR SPP1 MAD2L1 CCNB1
Column: 12885_2021_Article_8358.nxml--gene
Caption: (secreted phosphoprotein 1), FN1(fibronectin 1), CCNB1 (cyclin B1), CXCL8 (C-X-C motif chemokine ligand 8), MAD**2**  Details of seven selected genesHMMRSPP1FN1CCNB1CXCL8MAD2L1CCNA2

Genes (7): FN1 CCNB1 MAD2L1 SPP1 CXCL8 HMMR CCNA2
Column: 12885_2021_Article_8358.nxml--Gene_symbol
Caption: (secreted phosphoprotein 1), FN1(fibronectin 1), CCNB1 (cyclin B1), CXCL8 (C-X-C motif chemokine ligand 8), MAD**2**  Details of seven selected genesHMMRSPP1FN1CCNB1CXCL8MAD2L1CCNA2

Paper: PMC8201699
